Source: Rummagene, which extracts columns of genes from supplementary tables. Genes are given as human symbols even where the study used another organism, and not in the table's order.

Genes (26): SFRP2, WNT5A, TAC1, RASSF1, BNC1, ALX4, SST, MLH1, MGMT, EYA2, RARB, SFRP1, APC, TFPI2, BMP3, PENK, CDKN2B, CHFR, NPTX2, ESR1, HIC1, BRCA1, GSTP1, CDKN2A, VIM, NEUROG1
Column: 13148_2016_Article_286.nxml--Gene
Caption: ten genes (APC, BMP3, BNC1, MESTv2, NPTX2, RASSF1A, SFRP1, SST, TFPI2 and TAC1) (Table **4**)  Variables included in the studyALX4APCBMP3BNC1BRCA1CDKN2ACDKN2BCHFRESR1EYA2GSTP1HIC1MESTv2MGMTMLH1NPTX2NEUROG1RARBRASSF1ASFRP1SFRP2SEPT9v2SSTTFPI2TAC1VIMWNT5APENKSexAge 60Age 65Age 70

Genes (9): MGMT, CDKN2A, EYA2, GSTP1, MLH1, BRCA1, NEUROG1, CDKN2B, CHFR
Column: 13148_2016_Article_286.nxml--Unnamed_0

Genes (25): APC, RASSF1, RARB, NEUROG1, MLH1, EYA2, TAC1, CHFR, ALX4, TFPI2, GSTP1, WNT5A, BNC1, PENK, SFRP2, ESR1, VIM, MGMT, NPTX2, BMP3, SFRP1, HIC1, CDKN2B, CDKN2A, SST
Column: 13148_2016_286_MOESM6_ESM.xlsx-Suppl_Table_4-Unnamed_1

Genes (26): SEPTIN9, PENK, MGMT, WNT5A, RASSF1, CDKN2B, APC, TFPI2, SST, BRCA1, BNC1, EYA2, NPTX2, VIM, HIC1, SFRP2, ESR1, MLH1, SFRP1, GSTP1, ALX4, CHFR, RARB, NEUROG1, BMP3, TAC1
Column: 13148_2016_286_MOESM2_ESM.docx-0-Additional_file_2_Characteristics_of_genes_used_in_the_gene-panel

Paper: PMC5112622
